Source: Rummagene, which extracts columns of genes from supplementary tables. Genes are given as human symbols even where the study used another organism, and not in the table's order.

Genes (20): ATN1, CNDP1, DCHS1, GP6, HOMEZ, KAT6B, KDM6B, MAGEF1, NOP9, RAI1, SERINC2, SUSD4, TAF7L, TPRN, TRAK1, USF3, USP36, ZBTB33, ZIC2, ZRANB1
Column: pone.0225216.s005.xlsx-biasEUR-gene
Caption: List of 450 microsatellites specific to European populations.(XLSX)  Click here for additional data file

Genes (1177): A2ML1, AADAT, ABCA4, ABCA6, ABCA9, ABCB4, ABCC11, ABHD10, ABHD4, ABHD6, ABL2, ABTB3, ACACA, ACAT1, ACCS, ACOXL, ACP2, ACRBP, ACSL1, ACSM1, ACTN1, ACTR10, ACTR8, ACVR1, ADAM10, ADAM12, ADAM2, ADAM22, ADAMTS12, ADAMTS14, ADAMTS20, ADAMTSL3, ADGRD1, ADGRE1, ADH7, ADRB2, ADTRP, AFF4, AFM, AGO3, AGO4, AIG1, AKAP17A, AKAP9, AKR1E2, ALAD, ALDH3A2, ALDH7A1, ALG1L2, ALG9, ALK, ALKBH2, ALOX15, ALPG, ALPK1, ALPK2, ANAPC4, ANK3, ANKDD1A, ANKRD18B, ANKRD55, ANO5, ANP32A, ANTXR1, ANXA1, ANXA11, ANXA6, AOAH, AOX1, AP1S3, APOA2, APOB, APOD, ARAP3, ARB2A, ARFGEF3, ARHGAP10, ARHGAP12, ARHGAP26, ARHGAP6, ARHGEF10, ARHGEF12, ARHGEF17, ARHGEF33, ARID4A, ARID4B, ARIH1, ARL14EPL, ARSF, ARSH, ASAH2B, ASB10, ASGR1, ASH1L, ASIC3, ASIC4, ASMT, ASS1, ATE1, ATF3, ATG2B, ATL2, ATN1, ATP10A, ATP10D, ATP6AP2, ATP6V0A4, ATP6V0D1, ATP6V0E1, ATP6V1G3, ATP8B2, ATP9A, ATPAF2, AUTS2, B3GNT4, B4GALT7, BACH2, BASP1, BCAR1, BCAS1, BCAS2, BCAS3, BCAT1, BCL2L14, BCO2, BEST1, BLTP3B, BMP5, BMPR1B, BMPR2, BMX, BNIP1, BNIP2, BOC, BPIFB2, BRD8, BRDT, BRWD1, BST1, BTBD1, BUB3, C14orf39, C1QBP, C2orf80, C3, CA6, CAB39L, CABP1, CACHD1, CACNA1A, CACNA1F, CACNA1G, CACNA1I, CACNB2, CACNB4, CACNG8, CALCR, CAMK1G, CAMSAP2, CAMSAP3, CAPN11, CAPN3, CAPN9, CAPRIN2, CAPZA1, CARD10, CARD11, CASP9, CATSPER3, CBX4, CCDC13, CCDC138, CCDC146, CCDC30, CCDC57, CCDC6, CCDC66, CCDC7, CCDC88A, CCNE1, CCT8, CD22, CD300LB, CD3D, CD3G, CD6, CD82, CDC123, CDC40, CDC42BPA, CDC7, CDCA8, CDH10, CDH12, CDK17, CDK7, CEACAM6, CENPF, CENPO, CENPQ, CEP112, CEP128, CFAP46, CFAP57, CHAT, CHD1, CHD5, CHRNA3, CHST11, CHST15, CIMIP5, CISD3, CKAP5, CLEC4C, CLIC6, CLIP1, CLMN, CLN6, CLSTN3, CLVS1, CMAS, CNDP1, CNN3, CNTN6, CNTNAP1, CNTNAP2, COL11A1, COL14A1, COL17A1, COL19A1, COL1A2, COL22A1, COL3A1, COL4A1, COL5A1, COL5A3, COL6A3, COL9A1, COLQ, COMMD6, COMT, COPB1, COPB2, COPS8, COQ8A, CORO1C, CPD, CPLX4, CPS1, CPSF3, CRACR2A, CREB5, CRISPLD2, CRPPA, CRTC1, CRYBG1, CSMD2, CSMD3, CSNK2A1, CST3, CTDP1, CTH, CTNNA2, CTSC, CUBN, CUX1, CWC15, CWH43, CXADR, CXCL2, CYB5R2, CYP3A43, DAP3, DARS2, DCC, DCHS2, DCLK2, DCP1B, DCTN4, DDX1, DDX19B, DDX24, DEDD2, DENND1A, DHRSX, DHX34, DHX36, DHX8, DICER1, DLC1, DLG1, DMD, DMRTA1, DMTF1, DMXL1, DMXL2, DNAH10, DNAH2, DNAH5, DNAH7, DNAI3, DNAJC13, DOCK10, DOCK2, DOCK3, DOCK4, DOCK8, DOCK9, DOK6, DOP1A, DPP4, DPP6, DPT, DPY19L2, DPYSL2, DRC1, DRC11, DTNB, DTNBP1, DTWD1, DYNC2LI1, DYNLL2, DYRK4, ECD, ECT2L, EDIL3, EDRF1, EFHB, EGFL7, EHBP1, EHD3, EIF2S3, EIF3A, EIF3G, EIF4E3, ELL2, ELN, EPAS1, EPHA3, EPRS1, EPS8L3, EPYC, ERAP1, ERAP2, ERMARD, ESCO1, ESD, ESRP1, ESYT2, ETV6, EVC, EXOC1, EXOC2, EXOC6, EXT1, EYA2, EYS, FAF2, FAH, FAM135B, FAM162A, FAM171B, FAM184B, FAM9B, FAN1, FANCA, FANCC, FARS2, FBN3, FBXO11, FBXO2, FBXO39, FBXO47, FBXO7, FBXW7, FCHO1, FCHO2, FHOD3, FLNB, FLRT2, FLT4, FLVCR1, FMN1, FMN2, FMNL2, FN1, FNBP1, FOXN2, FOXP2, FRAS1, FREM2, FRK, FRMD4B, FRRS1L, FRS3, FSD1L, FYTTD1, GABBR2, GAD1, GAK, GALM, GALNT1, GALNT10, GALNT7, GALNTL5, GARRE1, GBP6, GCLC, GDA, GDPD5, GFI1, GFM2, GFRA1, GGH, GIMAP2, GINM1, GIPR, GKAP1, GLDC, GLG1, GLIPR1, GLIS3, GLRA3, GLUD1, GLYR1, GMEB1, GNAQ, GOLGA2, GOLGA4, GOLGA5, GOLIM4, GOT2, GP2, GP6, GPBP1, GPBP1L1, GPSM2, GRAMD2A, GRAMD2B, GRHL1, GRM7, GSPT1, GTF2H1, GTF3C6, GYPB, HAAO, HACL1, HADHA, HAVCR2, HDC, HEATR1, HECTD3, HECTD4, HERC4, HGS, HMCN2, HMGN1, HNF1B, HNRNPUL1, HOMEZ, HORMAD1, HOXD10, HOXD13, HOXD8, HP1BP3, HPF1, HPRT1, HPS3, HRC, HSD17B4, HSD17B8, HSPA4, HSPBAP1, HTRA4, HYDIN, ICA1, ID2, IDH3A, IFNA21, IGFBPL1, IGSF1, IGSF3, IKZF2, IL17RC, IL1A, IL1R1, IL1RAP, IL33R, IL7, ILDR2, INO80, INPP4B, INPP5B, INSIG2, INSR, INTS3, INTS9, IPO11, IPO7, IPO9, IQCB1, IQGAP1, IRF1, ITGA6, ITGA7, ITGA8, ITGAV, ITGAX, ITGB1BP1, ITPR2, JAG1, JAKMIP3, KALRN, KAT14, KAT6B, KBTBD2, KCNA10, KCNH8, KCNK1, KCNK17, KCNMA1, KCTD11, KCTD20, KDM3A, KDM4A, KDM6A, KDM6B, KHDC1, KIF13A, KIF20B, KIF23, KIF5B, KITLG, KLHL13, KLHL2, KMT2E, KPNA2, KPNA3, KRT26, KRT7, KRT9, LAMA1, LAMA3, LAMA4, LAMB1, LAMC1, LAMC2, LCTL, LDB3, LDHAL6A, LDLR, LEMD3, LEPR, LFNG, LGALSL, LHFPL3, LHFPL4, LHFPL7, LIFR, LMAN1, LMO7, LNPK, LPIN3, LPO, LRCH1, LRIG1, LRP2, LRRC37B, LRRC71, LRRCC1, LRRK2, LSP1, LSS, LTAP1, LTBP1, LTBR, LTN1, LVRN, LYPD6B, LYST, LZTS3, MACC1, MACF1, MAGI1, MAGI3, MAK16, MALT1, MAN1A1, MAN2A1, MANBAL, MANEA, MAP3K19, MAP3K5, MAPKBP1, MAPRE1, MARK2, MAT1A, MBIP, MBTPS1, MCF2, MCMBP, MCTP2, MED17, MED6, MEMO1, MFAP5, MGAM, MIB1, MICAL1, MINK1, MIPEP, MMP10, MMP8, MOCS1, MORC1, MORN3, MOV10L1, MPHOSPH8, MPP1, MPRIP, MRC1, MRE11, MROH8, MROH9, MRPL27, MRS2, MSH4, MTA3, MTIF2, MTMR10, MTRES1, MUC4, MUSK, MX1, MXI1, MYBBP1A, MYBPC1, MYH15, MYH3, MYH6, MYH9, MYO18B, MYO1B, MYO1C, MYO3B, MYO5C, MYOM1, MZT1, N4BP2, NAALAD2, NADK, NALCN, NANOG, NAP1L1, NAPB, NAT10, NBAS, NCBP2, NCK1, NCKAP1, NCKAP1L, NCOR1, NCOR2, NDST4, NDUFB3, NEDD9, NEK10, NEO1, NF1, NFASC, NFKBIB, NFKBIZ, NHLRC3, NID1, NID2, NIN, NKAIN2, NLE1, NLRC5, NLRP11, NLRP8, NME7, NMT2, NOL10, NOP9, NOS1, NOS2, NOTCH4, NOXRED1, NPAS2, NPFFR2, NPHS1, NR2F2, NR6A1, NRCAM, NRP1, NRP2, NSD1, NSUN2, NTRK1, NTRK2, NTRK3, NUAK1, NUDCD3, NUFIP1, NUGGC, ODAD2, OLA1, OMA1, OSCP1, OTOGL, OTOP3, P3H2, PACRG, PAM, PAPOLG, PAPSS2, PARK7, PARP8, PARPBP, PCCA, PCDH15, PCSK5, PDAP1, PDE4B, PDE5A, PDE6C, PDHA1, PDK3, PDXDC1, PDZRN4, PER1, PEX5L, PFKFB2, PHTF1, PIAS2, PIBF1, PIK3C2A, PIK3C2B, PIP4K2A, PITPNC1, PJA2, PKD1, PKN2, PLA2G2E, PLA2G4D, PLAAT5, PLB1, PLCG2, PLD2, PLD5, PLEKHA6, PLEKHG4, PLEKHG5, PLEKHH2, PLK4, PLPPR4, PLPPR5, PMP22, PNLDC1, PNLIPRP3, POLA1, POLE2, POLI, POLR1B, POP1, POT1, PPFIA1, PPFIA3, PPHLN1, PPIC, PPP2R2A, PPP2R5E, PPP3CA, PPP3R1, PRDM5, PRKCD, PRKCH, PRKG2, PRKN, PRMT3, PRORP, PRP4K, PRPF3, PRSS23, PRSS37, PSD3, PSD4, PSG11, PSG7, PSMC1, PSMD1, PSME3, PSTPIP2, PTDSS1, PTGDS, PTH2R, PTK6, PTPN14, PTPRB, PTPRD, PTPRE, PTPRM, PTPRN, PTPRN2, PTPRO, PTPRQ, PXK, PXMP4, PYHIN1, RAB11FIP1, RAB13, RAB24, RAB2B, RAI1, RALGAPA1, RALGAPA2, RALGAPB, RAP1GAP2, RASA2, RASAL1, RASAL2, RASEF, RASGRP2, RASSF6, RAVER2, RB1CC1, RBBP6, RBM24, RBMS3, RC3H1, RCAN1, RCVRN, RELCH, RELN, RET, RETREG3, RGL3, RHBDF2, RIF1, RIMS1, RIMS2, RIT2, RMC1, RNF114, RNF145, RNF168, RNF180, ROM1, ROS1, RPF2, RPL18, RPL23, RPN2, RPS6KA5, RSPH14, RSRC1, RSU1, RTCA, RTF1, RTKN2, RXRG, RYR2, RYR3, S100P, SAAL1, SAMD14, SBNO1, SBSPON, SCEL, SCG3, SCN1A, SCN3A, SCN5A, SCPEP1, SEC22C, SEC23IP, SEC24A, SEC62, SELENOP, SEMA4D, SEPTIN7, SERINC2, SERPINE1, SETD4, SETX, SEZ6L, SFI1, SFMBT2, SFTPB, SFXN4, SGIP1, SGTB, SH2B3, SH3PXD2B, SH3YL1, SHANK1, SHKBP1, SHOX2, SIAH3, SIGLEC5, SIM2, SIRAL1, SIRAL2, SLC12A6, SLC13A1, SLC13A3, SLC14A2, SLC15A1, SLC17A6, SLC18A1, SLC24A3, SLC25A27, SLC25A37, SLC26A9, SLC2A9, SLC35B1, SLC35D1, SLC35F3, SLC35G1, SLC38A7, SLC38A9, SLC39A11, SLC40A1, SLC44A5, SLC45A2, SLC4A7, SLC5A5, SLC7A11, SLC7A2, SLC7A6, SLC8A1, SLC9C2, SLCO1C1, SLIT2, SLU7, SMARCA1, SMC6, SMG6, SNAPC4, SNCB, SNX11, SNX2, SOAT1, SORBS1, SORCS1, SORT1, SOX30, SOX6, SP100, SP110, SP140, SP4, SPACA3, SPAG16, SPAG17, SPAG8, SPATA18, SPDYA, SPEF2, SPEN, SPG21, SPG7, SPICE1, SPIRE2, SPOPL, SPPL2A, SPTBN2, SPTBN5, SRBD1, SRPK2, STAB2, STAMBPL1, STAT5B, STC1, STC2, STIP1, STK38, STRADB, STRAP, STXBP3, STXBP4, STXBP5, SUDS3, SULT2B1, SULT4A1, SUSD4, SYMPK, SYNE1, SYNE3, SYT10, TAB3, TACC2, TAF15, TAF6, TAF7L, TARBP1, TAS1R2, TASOR, TATDN1, TBC1D14, TBC1D23, TBC1D2B, TBC1D5, TBC1D9, TBCE, TBL1X, TBX19, TCERG1, TCF21, TCF7L1, TCP11L2, TCTN3, TENM1, TEP1, TESPA1, TEX10, TEX2, TFDP1, TFG, TG, THAP2, THOC2, TIAL1, TICAM1, TLE1, TLK1, TM2D1, TMBIM4, TMC5, TMEM11, TMEM132D, TMEM164, TMEM175, TMEM183A, TMEM202, TMEM207, TMEM245, TMEM71, TMIGD3, TMPRSS15, TMSB4X, TNC, TNFAIP2, TNFRSF1B, TNFRSF21, TNFSF13B, TNFSF15, TNIP3, TNRC6B, TNS1, TP53BP1, TPI1, TPM1, TPR, TPRG1, TPTE2, TPX2, TRAK1, TRAM2, TRAPPC4, TRAPPC6B, TRDN, TRHDE, TRIM33, TRIML1, TRMT9B, TRPM3, TRPM7, TRRAP, TSLIG3C, TSPAN12, TSPAN7, TSPAN9, TSPOAP1, TSR1, TTBK2, TTC17, TTC21B, TTC39C, TTC8, TTK, TTLL2, TTLL5, TTN, TUBG2, TUFT1, TVP23B, TXNDC2, TXNRD1, UAP1, UBE2R2, UBE4A, UBR3, UBR4, UBR5, UCHL1, UCP3, UGP2, UHRF1, URI1, USB1, USP13, USP31, USP37, USP7, UTP20, UTRN, VEGFB, VEPH1, VEZF1, VIPAS39, VIRMA, VNN2, VPS13A, VPS13C, VPS33A, VPS36, VPS4B, VPS53, VPS54, VSIG10, VSNL1, VSX1, VWA8, WASHC4, WDFY1, WDFY3, WDR11, WDR33, WDR36, WDR43, WDR7, WDR72, WDR76, WIF1, WNK1, WWC1, WWTR1, XKRX, XPO4, XPOT, XRCC1, XRCC3, XYLB, YWHAZ, ZBTB44, ZC3H18, ZC3HC1, ZCCHC7, ZCWPW2, ZFAND5, ZFAT, ZFC3H1, ZFHX3, ZFPM1, ZFYVE26, ZMYM2, ZNF169, ZNF25, ZNF318, ZNF343, ZNF37A, ZNF486, ZNF510, ZNF598, ZNF608, ZNF609, ZNF618, ZNF705B, ZNF727, ZNF738, ZNF74, ZNF813, ZNHIT6, ZUP1, ZW10
Column: pone.0225216.s003.xlsx-biasEAS-near
Caption: List of 1,494 microsatellites specific to East Asian populations.(XLSX)  Click here for additional data file

Genes (51): ASIC3, ASPN, ATN1, AUTS2, CACNA1F, CARD10, CHST15, CNDP1, CTDP1, DCP1B, DHX34, FAM171B, FMN2, GOLGA2, GOLIM4, GP6, HMCN2, HOMEZ, HRC, IGSF3, KAT6B, KDM6B, MAGI1, MAK16, MPRIP, NADK, NCOR2, NOP9, NOTCH4, PLEKHG5, POLR1G, RAI1, SAAL1, SERINC2, SNAPC4, SPAG8, SPIRE2, SUSD4, TAF7L, THAP11, TICAM1, TNRC6B, TRAK1, TSLIG3C, TTC21B, URI1, VEZF1, VPS13A, VSIG10, ZFHX3, ZNF598
Column: pone.0225216.s003.xlsx-biasEAS-gene
Caption: List of 1,494 microsatellites specific to East Asian populations.(XLSX)  Click here for additional data file

Genes (284): A2ML1, ABCA12, ABHD12B, ACACA, ACOXL, ACP2, ACTN1, ADAM10, ADAMTS16, ADGRE1, AFM, ALAD, ALB, ALG8, ANKRD26, ANO5, ANTXR1, AOX1, AP1S3, ARHGAP18, ASAH2B, ASAP2, ASB9, ASIC4, ATL2, ATL3, ATN1, ATP6AP2, ATP6V0A4, ATP6V0E1, B3GNT4, B4GALT7, BASP1, BMX, BOC, BRMS1L, BRWD1, C1QBP, C22orf42, CACHD1, CACNA1D, CAMSAP3, CAPN11, CAPRIN2, CASP7, CBX4, CCDC138, CCDC144A, CCNE1, CD3D, CDC7, CDH7, CDR2L, CENPN, CENPQ, CFAP47, CHL1, CIMIP5, CMAS, CNDP1, COA6, COL4A1, COL5A3, CREBBP, CSMD2, CST3, CTDP1, CYP3A43, DCUN1D1, DDX31, DDX5, DEFB108B, DHX34, DHX36, DMD, DNAH2, DOCK3, DPT, DPY19L2, DPY19L3, DPYSL2, DSPP, EMP1, EXOC6, FAH, FAM114A1, FN1, FOXJ3, FRAS1, FREM2, FUBP1, GALNT10, GBP4, GCLC, GFM2, GIMAP2, GLI2, GLIS3, GLUD1, GNL2, GOT2, GPBP1, GRAMD2A, GRM7, H2AJ, HACL1, HECTD3, HOMEZ, HOXD10, HPF1, HRNR, HSPA4, IFRD1, IGFBP7, IL13RA1, IQCB1, IQGAP1, ITCH, ITGA4, ITGA7, ITGA8, ITGB1BP1, ITIH1, ITPR2, KAT6B, KCNK17, KCNMA1, KCNN3, KDM6A, KIF13A, KLHL1, KLHL2, KRT9, LDB3, LHFPL7, LIFR, LRIG1, LRP2, LRRK2, LSAMP, LTN1, LY6G5C, MACC1, MAGI3, MANBAL, MARCHF10, MARK2, MBIP, MCF2, MRAS, MRC1, MRS2, MUSK, MYH3, MYO1B, NAIP, NCKAP1L, NFE2L1, NHLRC3, NLRC5, NMT2, NOS2, NUDT9, OGT, ORC2, PAK2, PARD3B, PARP8, PCCA, PCDH15, PDGFRB, PDS5A, PER1, PFKFB2, PHTF1, PIGU, PITPNC1, PLA2G2A, PLEKHA6, PLK4, PLPPR5, PPFIA1, PPHLN1, PPIC, PPIL4, PRKG1, PRMT3, PRP4K, PRPF3, PRX, PTK6, PTPRB, PTPRD, PTPRN2, PURA, RAB24, RAD23B, RARB, RASGRP2, RAVER2, RBFOX1, RBPJ, RCAN1, RCVRN, RDH12, REV1, RHCE, RIMS1, RIT2, ROS1, RPL18, RTF1, RXRG, SBSPON, SCN1A, SCN3A, SEC16A, SEC22C, SEC23A, SEZ6L, SFXN5, SGIP1, SHKBP1, SIDT1, SIRT4, SLC13A1, SLC39A11, SLC44A5, SLC5A12, SLC6A6, SLC8A1, SMG6, SNX2, SORCS1, SPATA6L, SPINK5, SPOPL, STAB2, STXBP4, STYXL1, SUSD4, SYNE3, SYT10, TBCE, TBCK, TCF21, TDRD3, TDRD9, THAP2, TLE1, TMEM11, TMEM164, TMEM175, TMEM64, TNFRSF21, TNNT3, TNRC6B, TRAF3, TRIM69, TRRAP, TTC17, TTC3, TTK, TTLL2, TTLL5, UBR3, USP31, USP37, UTRN, VCAM1, VEGFB, VPS13C, VPS53, VWA3B, WDR33, WDR72, WIF1, XRCC1, XRN1, YAP1, ZFC3H1, ZNF384, ZNF609, ZRANB1
Column: pone.0225216.s006.xlsx-biasAMR-near
Caption: (Fig 1C) (S1–**S6**)  List of 335 microsatellites specific to American populations.(XLSX)  Click here for additional data file

Genes (14): ATN1, CNDP1, CTDP1, DHX34, HOMEZ, HRNR, KAT6B, KCNN3, POLR1G, PRX, RBM5, TNRC6B, ZNF384, ZRANB1
Column: pone.0225216.s006.xlsx-biasAMR-gene
Caption: (Fig 1C) (S1–**S6**)  List of 335 microsatellites specific to American populations.(XLSX)  Click here for additional data file

Genes (58): ABHD10, ABHD16A, ACP2, AK9, ALDH7A1, ALMS1, CCDC7, CIMIP5, CST3, CTH, DNAAF9, DNHD1, DPH5, DPY19L3, EFTUD2, EPSTI1, FLVCR1, GINM1, GOLGA2, GSDMD, GTF2H1, HNRNPH3, HSD17B8, LAMC1, LDHAL6A, LTN1, MANEA, MCM3AP, MICAL1, MIPEP, MTG1, NDUFB3, NOP9, NUMBL, PIK3C3, PPP3R1, PROSER3, PSD4, PTPN18, RPL18, RTF1, SDHAF4, SF3A1, SMG6, SNAPC4, SNX2, SOAT1, SOX30, SPG21, TMEM175, TRAPPC4, USP36, VEGFB, VNN2, XRCC3, ZC2HC1A, ZC3H7B, ZNF680
Column: pone.0225216.s007.xlsx-overlapping_micros_annotated-near
Caption: repeats (Fig 2B; right panel). Remarkably, 64 loci classify as an eSTR and EBML (**S7 Table**)  List of 64 EBML also identified as eSTRs.(XLSX)  Click here for additional data file

Genes (5): AK9, NOP9, PTPN18, SNAPC4, USP36
Column: pone.0225216.s007.xlsx-overlapping_micros_annotated-gene
Caption: repeats (Fig 2B; right panel). Remarkably, 64 loci classify as an eSTR and EBML (**S7 Table**)  List of 64 EBML also identified as eSTRs.(XLSX)  Click here for additional data file

Genes (541): A2ML1, AADAT, ABAT, ABCA4, ABCB5, ABCB7, ABCC1, ABCC11, ABCC9, ABL2, ACAT1, ACOXL, ACP2, ACSM1, ACSS2, ACTN1, ADAM10, ADAMTS12, ADAMTSL3, ADGRA3, ADGRE1, ADISSP, AFF1, AFF4, AGAP1, AKR1D1, ALB, AMBRA1, AMMECR1, ANAPC4, ANK3, ANKDD1A, ANKRD55, ANKRD7, ANXA1, ANXA10, ANXA11, ANXA6, AOX1, AP1S3, APOA2, APOBEC1, APOD, ARAP2, ARHGAP10, ARHGAP26, ARID1A, ASAH2B, ASB11, ASGR1, ASIC5, ATG2B, ATN1, ATP10D, ATP13A5, ATP2C2, ATP6AP2, ATP6V0A4, ATP6V0E1, ATP6V1E1, ATP6V1G3, ATP8A1, AUTS2, AXL, B3GNT4, B4GALT6, BAIAP2L1, BASP1, BCAR1, BCL9L, BMPR1B, BMX, BNC2, BRWD1, C14orf39, C1QBP, C22orf42, C9orf43, CA10, CACHD1, CALCRL, CALU, CAMSAP3, CAP2, CAPN11, CAPN3, CAPN9, CASQ1, CASZ1, CATSPER3, CBX4, CCAR2, CCDC138, CCNE1, CD109, CD163L1, CD22, CD3D, CD3G, CDADC1, CDC16, CDC50A, CDH6, CDH7, CEACAM6, CELSR3, CENATAC, CENPQ, CEP128, CEP83, CFAP43, CFAP54, CFAP97, CHD5, CHMP7, CHST11, CIMIP5, CKAP2, CLIC6, CLMN, CLVS1, CMAS, CNDP1, CNTNAP1, COL14A1, COL4A1, COL4A4, COL5A1, COL5A3, COL6A2, COMMD7, COPB1, CPED1, CR1, CR1L, CRYBG1, CSAD, CST3, CUBN, CWH43, CYBB, CYLD, CYP46A1, DCAF1, DCC, DCHS2, DCTN4, DDX1, DDX31, DEFB108B, DGKG, DGKI, DHX36, DNAI4, DNER, DNMT1, DOCK8, DPP4, DYNLL2, ECD, ECPAS, EEF2K, EIF2S3, EIF3A, EIF4E2, ELP1, EP300, EPSTI1, ETV1, FAAP24, FAF2, FAH, FAN1, FBXL20, FBXO47, FBXW7, FERMT1, FGFR3, FH, FIGN, FLRT2, FMN1, FN1, FOXP1, FRAS1, FREM2, FRMD7, FRS3, FUBP3, GABBR2, GABRA4, GAK, GALNT10, GALNTL5, GALR1, GC, GFM2, GIMAP2, GLG1, GLIS3, GLYR1, GMCL1, GMFB, GNAQ, GNL3, GNPTAB, GNRH2, GOLGA4, GOT2, GPAM, GPR158, GRK4, GRM7, GSAP, GSDMA, GSTA3, GTF3C6, HACL1, HECTD3, HMGA2, HOMEZ, HOXC8, HPF1, HPS3, HPSE2, HSD17B8, HSPA14, HSPA4, HSPBAP1, HTRA4, IFRD1, IFT122, IL1R1, INPP4B, INPP5F, INSIG2, IPO9, IQCB1, IQGAP1, IRF1, IST1, ITGA8, ITGB1BP1, ITIH1, ITIH3, ITPR2, JAG1, JAKMIP3, KALRN, KAT6B, KATNBL1, KCNK17, KCNK2, KCNMA1, KDM3A, KDM6A, KIF13A, KIF18A, KIF1C, KIF22, KIFC1, KNTC1, KPNA2, KRT9, KTN1, LAMA3, LAMA5, LAMC2, LCTL, LDB3, LDLR, LHFPL3, LMAN1, LNPK, LPCAT4, LRP2, LRRK1, LRRK2, LSP1, LSS, MACC1, MAGEF1, MANEA, MAP3K7CL, MAPK10, MARK2, MCMBP, MDN1, MED15, MEF2A, MEOX2, MEP1B, MGAM, MID1, MLH3, MLPH, MMP8, MORC4, MORN3, MPRIP, MRPL27, MRPL39, MRS2, MSH4, MSI1, MTFMT, MUSK, MVB12A, MYH3, MYH7B, MYH9, MYL12B, NADK, NADSYN1, NCK1, NCKAP1L, NCOR2, NDUFAF6, NEBL, NFKB1, NFYB, NHLRC3, NHSL1, NIN, NIPBL, NLRC5, NLRP3, NMT2, NOP9, NOS1, NR2F2, NRP1, NUDCD3, NUP35, OR6K2, OTOP2, PACRG, PARPBP, PATL1, PCCA, PCDH15, PCSK5, PDE5A, PDE6C, PDHA1, PDK4, PFKFB3, PIGU, PIK3C2A, PIK3C2B, PIK3CD, PIK3R1, PITPNC1, PKHD1L1, PLA2G4D, PLEKHA6, POLA1, PPHLN1, PPIC, PPIE, PPM1B, PPP3CA, PPP3R1, PRDM2, PRDM5, PRDX4, PRKCD, PRKG2, PRPF3, PRSS23, PRSS37, PSD3, PSMC5, PSMD1, PSME3, PSPC1, PTH2R, PTK6, PTPN4, PTPRB, PTPRD, PTPRM, PTPRN2, PXK, PXMP4, PXT1, QKI, RAB11FIP3, RAB24, RAB2B, RAD52, RAI1, RALGAPB, RANBP17, RASEF, RBCK1, RBM23, RCVRN, RETREG3, REV1, RIF1, RIMS1, RIMS2, ROS1, RPEL1, RPS6KA5, RTKN2, RUNX1, RXRG, RYR2, SANBR, SBSPON, SCAMP5, SCEL, SCN2A, SCN3A, SEC31B, SELENOO, SEPSECS, SERPINE1, SEZ6L, SF3A1, SFI1, SGIP1, SIGLEC5, SLC15A1, SLC29A4, SLC45A2, SLC51A, SLC8A1, SLIT2, SMAD5, SMG6, SMURF1, SMYD2, SNCB, SNX2, SOS2, SOX30, SP140, SPACA3, SPAG17, SPATA18, SPG21, SPICE1, SPOPL, SPTA1, SPTBN5, SRA1, SSBP3, STAB2, STK3, STRADB, STXBP4, STXBP5, SUPT20HL1, SYNE3, SYT10, TAF13, TAF15, TAS1R2, TASOR, TBCE, TBCK, TBL1X, TCF20, TCF21, TCF7L1, TESPA1, TG, THAP2, THEM4, THOC2, TIAM1, TLE1, TLE6, TLK1, TMEM164, TMEM175, TMEM245, TMIGD3, TMSB4X, TNC, TNFRSF1B, TOB1, TPM4, TPR, TPTE2, TRAP1, TRAPPC8, TRDN, TRIM26, TRIP11, TRMT10A, TRPM5, TRPM8, TRRAP, TSR1, TTBK2, TTC17, TTC39C, TTC8, TTLL2, TTLL5, UBE2L6, UBE4A, UCP3, UHRF1, UNC80, USP13, USP31, USP34, USP37, UTRN, VASP, VEGFB, VIRMA, VPS13C, VPS33A, VPS4A, VWA3A, WAC, WDR72, WIF1, XPNPEP1, XYLB, YWHAZ, ZC2HC1A, ZCWPW2, ZDHHC15, ZFAND5, ZFC3H1, ZFHX3, ZMYND8, ZNF148, ZNF169, ZNF25, ZNF418, ZNF609, ZNF680, ZNF98
Column: pone.0225216.s004.xlsx-biasSAS-near
Caption: List of 647 microsatellites specific to South Asian populations.(XLSX)  Click here for additional data file

Genes (24): ARID1A, ASPN, ATN1, AUTS2, C9orf43, CNDP1, GNRH2, HOMEZ, IST1, KAT6B, MAGEF1, MED15, MEF2A, MEOX2, MPRIP, NADK, NOP9, PRDM2, RAI1, RBM23, RBMXL1, SUPT20HL1, ZFHX3, ZMYND8
Column: pone.0225216.s004.xlsx-biasSAS-gene
Caption: List of 647 microsatellites specific to South Asian populations.(XLSX)  Click here for additional data file

Genes (135): AAK1, AK9, APLP2, ARHGEF40, ARID1A, ARID4B, ASIC3, ASPN, ATN1, ATXN3, AUTS2, BMP2K, C21orf58, C9orf43, CACNA1F, CARD10, CASP5, CHGA, CHST15, CLCA4, CLMB, CLSTN2, CNDP1, CNPY4, CTDP1, DCHS1, DCHS2, DCP1B, DDX10, DENND4B, DGKK, DHX34, DHX57, DNER, EGR1, FAM171B, FDFT1, FLT1, FMN2, FOXP2, GIGYF2, GNRH2, GOLGA2, GOLIM4, GP6, HMCN2, HOMEZ, HRC, IGSF3, IL9R, IST1, JCAD, KAT6B, KCNN3, KDM6B, KIAA0040, KIF1A, KIF20B, MAGEF1, MAGI1, MAK16, MAP3K4, MED15, MEF2A, MEOX2, MOG, MPRIP, MTERF4, NADK, NANOS3, NCOR2, NLRP6, NOP9, NOTCH4, NUMBL, ONECUT2, PCNX3, PIEZO1, PKNOX2, PLEKHG5, PODXL2, POLR1G, PRDM2, PRKCSH, PRX, PTPN14, PTPN18, RAI1, RBM23, RERE, REXO1, RPL29, SAAL1, SALL1, SCFD1, SERINC2, SH3PXD2B, SLC4A2, SMPD1, SNAPC4, SOCS7, SOWAHB, SPAG8, SPIRE2, ST6GALNAC5, SUPT20HL1, SUSD4, TAF7L, THAP11, TICAM1, TMIE, TNRC6B, TPRN, TRAK1, TRERF1, TSC22D1, TSLIG3C, TYW3, URI1, USF3, USP36, UTP3, VEZF1, VPS13A, VSIG10L, YEATS2, ZBTB33, ZFHX3, ZFHX4, ZIC2, ZMYND8, ZNF384, ZNF598, ZNF718, ZWINT
Column: pone.0225216.s010.xlsx-Sheet2-Gene
Caption: (**S10 Table**)  List of 14 EBML coding repeats previously implicated in disease.(XLSX)  Click here for additional data file

Genes (14): ASPN, ATN1, ATXN3, AUTS2, CHGA, CNDP1, NOTCH4, NUMBL, PIEZO1, RAI1, SMPD1, THAP11, ZFHX3, ZIC2
Column: pone.0225216.s010.xlsx-Sheet1-Gene
Caption: (**S10 Table**)  List of 14 EBML coding repeats previously implicated in disease.(XLSX)  Click here for additional data file

Genes (168): A2ML1, ABI3BP, ADAM10, ADAM12, ADAM17, ADAM18, ADAM2, ADAM22, ADAMTS12, ADAMTS14, ADAMTS16, ADAMTS20, ADAMTS5, ADAMTS6, ADAMTS9, ADAMTSL3, AGRN, ANXA1, ANXA10, ANXA11, ANXA3, ANXA6, BMP5, BMPER, CBLN4, CCL11, CD109, CELA3B, CHRD, CLEC4A, CLEC4C, COL11A1, COL12A1, COL14A1, COL17A1, COL19A1, COL1A1, COL1A2, COL22A1, COL23A1, COL25A1, COL28A1, COL3A1, COL4A1, COL4A4, COL4A5, COL5A1, COL5A2, COL5A3, COL6A2, COL6A3, COL9A1, COL9A2, COLQ, CRELD1, CRISPLD1, CRISPLD2, CST3, CST8, CTSC, CXCL2, DPT, DSPP, EDIL3, EFEMP1, EGF, EGFL7, ELFN2, ELN, EPO, EPYC, EYS, FASLG, FBLN5, FBN1, FBN3, FGF12, FGF23, FGF9, FN1, FNDC1, FRAS1, FREM2, HMCN1, HMCN2, HPSE2, HRNR, HTRA4, IFNA21, IGFBP7, IGFBPL1, IL16, IL1A, IL7, ITIH1, ITIH3, KITLG, LAMA1, LAMA3, LAMA4, LAMA5, LAMB1, LAMC1, LAMC2, LGALS8, LGI1, LMAN1, LTBP1, LTBP3, MEGF6, MEP1B, MFAP1, MFAP5, MMP10, MMP12, MMP2, MMP7, MMP8, MUC16, MUC4, MUC5B, MUC6, MXRA5, NELL2, NID1, NID2, NTNG1, P4HA1, PAMR1, PAPLN, PAPPA2, PCSK5, PLG, PLOD1, PXDNL, RELN, S100A10, S100A11, S100A4, S100B, S100P, SEMA3D, SEMA3E, SEMA4D, SEMA7A, SERPINB10, SERPINB5, SERPINB8, SERPINC1, SERPINE1, SERPINH1, SERPINI1, SFTPB, SLIT1, SLIT2, SMOC1, TGFB2, TINAGL1, TLL1, TNC, TNFSF13B, TNFSF15, TPO, VEGFB, VWA3A, VWA3B, WIF1, ZP3
Column: pone.0225216.s008.xlsx-matrisome_redo-near
Caption: (**S8 Table**)  List of 232 EBML in matrisome core/associated genes.(XLSX)  Click here for additional data file

Paper: PMC6907796 (part 2 of 2)
